Paper: PMC7528076
Source: Rummagene, which extracts columns of genes from supplementary tables. Genes are given as human symbols even where the study used another organism, and not in the table's order.

Column: main.nxml--Genes
Caption: the major actors in these tissues. The function of modified genes is mentioned in **Table 4**  The function of genes modified by the treatmentThyroidAITTPODUOXa2TgMCT8TSHRHeartSERCA2Kv 4.2AortaVCAM1IL1BTGFB
Genes (8): TGFB1 TPO TSHR SLC5A8 VCAM1 IL1B ATP2A2 SLC16A2
